Paper: PMC9489950
Gene lists read by software from the paper's tables and supplementary files (Rummagene). Names were converted to human gene symbols, whatever the organism studied; row order is not kept.

Column: fcvm-09-972301.nxml--Unnamed_0
Caption: (5, 19, 50) and as many as 50% of all thin filament cases (9) (**Table 1**)  Genes associated with thin filament cardiomyopathies and estimated incidencesTNNT2TNNI3TNNC1TPM1ACTC1
Genes (5): ACTC1 TNNC1 TNNI3 TNNT2 TPM1
